Paper: PMC5306193
Source: Rummagene, which extracts columns of genes from supplementary tables. Genes are given as human symbols even where the study used another organism, and not in the table's order.

Column: 11060_2016_2298_MOESM5_ESM.docx-0-Gene_Measured
Caption: Supplementary material 5 (DOCX 31 KB)
Genes (5): ACTR3, ANXA1, IGF2R, ITGB1, PDCD6IP

Column: 11060_2016_2298_MOESM2_ESM.docx-0-Gene_Name; 11060_2016_2298_MOESM3_ESM.xlsx-Sheet1-Unnamed_2
Caption: Supplementary material 2 (DOCX 210 KB)
Genes (143): A2M, ACLY, ACTN1, ACTN4, AGRN, AHCY, AHSG, ALB, ALDOA, ANXA1, APP, ATRN, C3, CAD, CALR, CAND1, CCT2, CCT3, CCT4, CD109, CLSTN1, CLTC, CLU, COL12A1, COL6A1, COL6A2, CTSA, CTSD, DYNC1H1, EDIL3, EEF1G, EEF2, EIF3C, EIF3L, ENO1, EPRS1, F2, FASN, FLNA, FLNB, FN1, GANAB, GAPDH, GC, GGH, GLG1, GPI, GSN, H4C1, HARS1, HBA1, HEXA, HEXB, HNRNPC, HSP90AA1, HSP90AB1, HSPA4, HSPA5, HSPA8, IQGAP1, ITIH2, KPNB1, KRT1, KRT10, KRT9, LAMA4, LAMB1, LAMC1, LDHB, LGALS3BP, LMNA, LOXL2, LTBP3, MMP2, MSN, MYH9, NPEPPS, NPM1, NUCLEOLIN, P3H1, P4HB, PAICS, PDCD6IP, PGK1, PKM, PLEC, PLOD1, PLOD2, PLOD3, PPIA, PRMT1, PSAP, PSMA1, PSMA3, PSMA4, PSMA5, PSMA6, PSMA7, PSMB1, PSMB2, PSMB3, PSMB4, PSMB5, PSMC2, PSMD11, PSMD13, PSMD2, PSMD3, PSMD6, PYGB, QSOX1, RPL12, RPLP2, RPS18, RPS27A, RPS9, RUVBL1, SERPINC1, SERPINE2, SF3B3, SLC3A2, SPARC, TARS1, TCP1, TGFB1, THBS1, TKT, TLN1, TPI1, UBA1, UGP2, VCAN, VCL, VCP, VIM, VPS35, XPO1, XRCC5, YWHAB, YWHAE, YWHAG, YWHAQ, YWHAZ

Column: 11060_2016_Article_2298.nxml--Gene
Caption: Abundance levels of **1**  Extracellular vesicle (EV) proteins correlate to the invasive potential of the originating GBM cell (r2 > 0.5; p < 0.05; n ≥ 5)PSMD2ACTR3APPANXA1CALRCTSDIGF2RECM1GAPDHIPO5ITGB1MVPPSAPPDCD6IP
Genes (14): ACTR3, ANXA1, APP, CALR, CTSD, ECM1, GAPDH, IGF2R, IPO5, ITGB1, MVP, PDCD6IP, PSAP, PSMD2
